Paper: PMC8399361
Source: Rummagene, which extracts columns of genes from supplementary tables. Genes are given as human symbols even where the study used another organism, and not in the table's order.

Column: main.nxml--Regulator
Caption: complex and IGF2BP3, thus enhancing tumor growth and progression of cervical and liver cancers (**Table 5**)  Functions of m6A RNA modification in metabolic reprogramming of cancerGlucose metabolismMETTL3ALKBH5FTOYTHDF1YTHDF2METTL14Lipid metabolismGlutamine metabolismFTO, ALKBH5
Genes (20): RBMX, METTL14, YTHDF1, ZC3H13, YTHDF3, HNRNPC, METTL5, ALKBH5, ALKBH3, FTO, YTHDC1, WTAP, METTL16, METTL3, YTHDF2, PRRC2A, HNRNPA2B1, ZCCHC4, YTHDC2, RBM15

Column: main.nxml--m
Genes (6): METTL3, ALKBH5, FTO, YTHDF2, YTHDF1, METTL14
